Source: Rummagene, which extracts columns of genes from supplementary tables. Genes are given as human symbols even where the study used another organism, and not in the table's order.

Genes (13): ALKBH5 FTO HNRNPC METTL14 METTL3 RBM15 VIRMA WTAP YTHDC1 YTHDC2 YTHDF1 YTHDF2 ZC3H13
Column: 41698_2025_1127_MOESM1_ESM.pdf-3-Labels

Paper: PMC12708827
